Paper: PMC5464887
Source: Rummagene, which extracts columns of genes from supplementary tables. Genes are given as human symbols even where the study used another organism, and not in the table's order.

Column: oncotarget-08-33527-s002.docx-0-Gene_chr_locus
Caption: Bonferroni's correction, 126 SNPs were significantly (P < 1.21 × 10−6) associated with CAD (**Supplementary Table 1**)
Genes (11): KLHDC2, KANK2, ROR2, N4BP2, STXBP2, UBXN11, OR51I1, CWH43, CCHCR1, CFAP251, DUS2
